Paper: PMC12225506
Source: Rummagene, which extracts columns of genes from supplementary tables. Genes are given as human symbols even where the study used another organism, and not in the table's order.

Column: muscles-02-00015.nxml-Table_A1-Abbreviation
Genes (17): TRAF6, CFH, TNFSF4, ARG1, IFIT2, CCR2, IFNB1, TNFSF13B, TNFSF12, CD14, CD163, CD86, MR1, CXCL9, CCR6, SLAMF7, CCR1
